Source: Rummagene, which extracts columns of genes from supplementary tables. Genes are given as human symbols even where the study used another organism, and not in the table's order.

Genes (124): ADA2, ADTRP, AGBL3, AK2, ALDH3A2, ALK, ANO1, ATP10A, BLCAP, BTN3A2, CALCR, CDKN1C, CHN2, CMKLR2, CNTN5, CPA4, CRYBG1, CSNK2A3, CST1, DCAF10, DDC, DGCR6, DGCR6L, DHFR, DIRAS3, DLGAP2, DLK1, DLX5, DNMT1, DOCK1, EDARADD, ERAP2, FAM20A, FAM50B, FPR1, GABRA5, GDAP1L1, GLIS3, GNAS, GNG7, GRB10, HERC3, HTR2A, IGF2, INPP5F, INS, INSYN2A, INTS4, KCNK9, KCNQ1, KIF25, KLF14, KLHDC8A, KMT2C, L3MBTL1, LIN28B, LINGO2, LPAR6, LRP1, LRRTM1, MAGEL2, MAP2K3, MCCC1, MCTS2, MEST, MKRN3, MYO1D, N4BP2L1, NAA60, NAP1L5, NAPRT, NDN, NNAT, NPAP1, NRXN1, NTM, OSBPL5, PAX8, PDE4D, PEG10, PEG3, PHLDA2, PID1, PLAGL1, PLEKHA6, PMF1, PPP1R9A, PRPF31, PRSS50, PTPRD, RB1, RBP5, RGMA, RTL1, SEC22B, SGCE, SGK2, SLC22A3, SLC35F1, SLC67A1, SMOC1, SNRPN, SNU13, SNURF, SPMAP2L, SYCE1, TFPI2, TMEM132D, TP73, TRPM5, UBE3A, UGT2B4, UTS2, WT1, ZC3H12C, ZDBF2, ZFAT, ZFP57, ZIM2, ZNF215, ZNF331, ZNF396, ZNF595, ZNF597
Column: 42003_2022_3087_MOESM2_ESM.xlsx-Human-Imprinted_genes_Human
Caption: Systems that looks for biallelic expression of experimentally validated imprinted genes (see Supplementary Data **1**)  Supplementary data 1

Genes (6): ATP10A, CMKLR2, CPA4, IGF2, SLC67A1, ZDBF2
Column: 42003_2022_3087_MOESM4_ESM.xlsx-fig1c-symbol
Caption: additional SNVs (collecting in total 17 SNVs validated in 5 samples). We downloaded from www.sanger.ac.uk/sanger/Mouse_SnpViewer/rel-1**3**  Supplementary data 3

Genes (13): AK2, ATP10A, CPA4, KMT2C, LPAR6, MYO1D, NTM, PMF1, PRPF31, RB1, SEC22B, TFPI2, UBE3A
Column: 42003_2022_3087_MOESM4_ESM.xlsx-fig2d-gene
Caption: additional SNVs (collecting in total 17 SNVs validated in 5 samples). We downloaded from www.sanger.ac.uk/sanger/Mouse_SnpViewer/rel-1**3**  Supplementary data 3

Genes (23): ATRX, BCOR, CD99L2, CHST7, DDX3X, DIAPH2, EIF2S3, GEMIN8, GK, GNL3L, GPR173, IDH3G, IGBP1, KDM6A, NONO, PUDP, RBM3, RBMX, STEEP1, SYAP1, USP9X, WDR45, ZFX
Column: 42003_2022_3087_MOESM4_ESM.xlsx-fig2e-gene
Caption: additional SNVs (collecting in total 17 SNVs validated in 5 samples). We downloaded from www.sanger.ac.uk/sanger/Mouse_SnpViewer/rel-1**3**  Supplementary data 3

Genes (5): CPA4, DGCR6L, ERAP2, SGCE, SNRPN
Column: 42003_2022_3087_MOESM4_ESM.xlsx-fig2f-gene
Caption: additional SNVs (collecting in total 17 SNVs validated in 5 samples). We downloaded from www.sanger.ac.uk/sanger/Mouse_SnpViewer/rel-1**3**  Supplementary data 3

Genes (7): ADTRP, ATP10A, ERAP2, NTM, PHLDA2, PPP1R9A, UBE3A
Column: 42003_2022_3087_MOESM4_ESM.xlsx-fig2g-gene
Caption: additional SNVs (collecting in total 17 SNVs validated in 5 samples). We downloaded from www.sanger.ac.uk/sanger/Mouse_SnpViewer/rel-1**3**  Supplementary data 3

Genes (12): DLK1, IGF2, KCNQ1, L3MBTL1, NTM, PPP1R9A, RB1, SGCE, SMOC1, SNRPN, SNURF, UBE3A
Column: 42003_2022_3087_MOESM4_ESM.xlsx-fig3a-gene; 42003_2022_3087_MOESM4_ESM.xlsx-fig3b-symbol
Caption: additional SNVs (collecting in total 17 SNVs validated in 5 samples). We downloaded from www.sanger.ac.uk/sanger/Mouse_SnpViewer/rel-1**3**  Supplementary data 3

Genes (8): DLK1, DNMT1, GRB10, NAP1L4, NDN, OSBPL5, PEG3, UBE3A
Column: 42003_2022_3087_MOESM3_ESM.xlsx-Validated_This_study-Unnamed_5
Caption: in this study and in50. We expanded our previous validations reported in Supplementary Table **2**  Supplementary data 2

Paper: PMC8854590
